Paper: PMC13760679
Gene lists read by software from the paper's tables and supplementary files (Rummagene). Names were converted to human gene symbols, whatever the organism studied; row order is not kept.

Column: v1.xml-Table_1-CYP_isoform
Genes (5): CYP3A4, CYP2C19, CYP2C9, CYP2D6, CYP1A2
